Gene lists read by software from the paper's tables and supplementary files (Rummagene). Names were converted to human gene symbols, whatever the organism studied; row order is not kept.

Genes (9): TLR4 CD14 CCL2 MUC2 CXCL1 TJP1 IL6 GAPDH MYD88
Column: MBT2-13-1860-s003.docx-0-Gene
Caption: The L. salivarius Li01 intervention significantly changed the gut microbiome structure (Fig. 2A, Tables **S2 and S3**)  Table S1. Specific primers applied for RT‐PCR test. Table S2. PERMANOVA test of community structure differences in the gut microbiota among groups after L. salivarius Li01 intervention. Table S3. MRPP test of community structure differences in the gut microbiota among groups after L. salivarius Li01 intervention. Table S4. PERMANOVA test of community structure differences in the gut microbiota among groups after TAA injection. Table S5. MRPP test of community structure differences in the gut microbiota among groups after TAA injection  Click here for additional data file

Paper: PMC7533332
